Paper: PMC13631535
Gene lists read by software from the paper's tables and supplementary files (Rummagene). Names were converted to human gene symbols, whatever the organism studied; row order is not kept.

Column: mmc1.docx-3-Gene
Genes (18): IL10, ARG1, TGFB1, IL6, IL1B, HMGB1, CXCL12, TNF, CXCL8, CXCL14, ACTB, MMP1, TIMP1, HLA-E, CDKN2A, MMP2, IL1A, IL4
